Paper: PMC11100931
Gene lists read by software from the paper's tables and supplementary files (Rummagene). Names were converted to human gene symbols, whatever the organism studied; row order is not kept.

Column: nihpp-2024.05.10.24307164v1.nxml-Table_2-Gene
Genes (5): AOX1 ATM BRCA2 CHEK2 SAMHD1

Column: nihpp-2024.05.10.24307164v1.nxml-Table_3-Gene
Genes (7): ANO7 AR BIK CHEK2 HOXB13 SPDL1 TERT

Column: media-2.xlsx-ST_12-Unnamed_3
Genes (14): ABI3 ANO7 AR BIK CDK5RAP3 CHEK2 COL1A1 HOXB13 MYT1 OSBPL7 SP2 SPDL1 TERT WNT9B
